Gene lists read by software from the paper's tables and supplementary files (Rummagene). Names were converted to human gene symbols, whatever the organism studied; row order is not kept.

Genes (623): ABCC1 ABT1 ACIN1 ACTL6A ACTN4 ADAMTS7 ADPRS AGRN AIRIM AKNAD1 ALYREF ANP32A AP1M1 ARHGAP11B ARHGEF39 ARPC5 ASF1B ASPM ATAD2 ATAD5 ATF5 AUNIP AURKA B3GALNT2 B4GALT5 BAK1 BCL10 BEND3 BIN3 BIRC5 BMS1 BOD1 BRCA2 BRIP1 BRIX1 BTG3 BUB1B BUD13 BYSL C18orf54 C1QTNF6 C1orf174 C5orf34 CABLES2 CALR CANT1 CAPN15 CAPN5 CAPZA1 CARM1 CASP2 CBX2 CCDC137 CCDC138 CCDC15 CCDC150 CCDC18 CCDC77 CCNA2 CCNB1 CCNB2 CCNF CCNJL CCT5 CD276 CD93 CDC20 CDC25A CDC25B CDC25C CDC34 CDC45 CDC6 CDC7 CDCA2 CDCA3 CDCA4 CDCA5 CDCA7 CDCA8 CDH11 CDK1 CDK2 CDKN2C CDKN3 CDT1 CEBPG CENPA CENPF CENPH CENPI CENPK CENPM CENPP CENPU CEP55 CEP89 CHAF1A CHAF1B CHCHD3 CHD4 CHEK1 CHPF2 CHTF18 CIP2A CKAP2L CKAP4 CKS1B CKS2 CLPP CLSPN CNOT11 CNTRL COL4A1 COL4A2 COL5A2 COLGALT1 CPSF3 CSNK1G1 CSNK1G2 CTPS1 CTTNBP2NL CYB5R5 DAZAP1 DBF4 DCAF15 DCLRE1B DCP1B DDIAS DDOST DDX11 DDX20 DDX39A DEK DEPDC1 DEPDC1B DESI2 DHFR DHX15 DHX34 DHX37 DLGAP5 DNA2 DNAJC2 DNAJC8 DNAJC9 DNMT1 DNTTIP2 DONSON DOT1L DPAGT1 DPH2 DPP9 DRAXIN DSCC1 DSN1 DTL DTYMK DUSP10 DYNC2I2 E2F1 E2F2 E2F3 E2F4 E2F7 ECE1 EHMT1 EIF3I EIF4EBP1 ELAVL1 ELOA EME1 EMILIN1 EN1 EN2 EPB41 EPHB2 ESCO2 ESPL1 ETV6 EXO1 EXO5 EXOC3L2 EXOSC10 EXOSC3 EZH2 FAAP100 FAAP24 FAF1 FAM111B FAM114A1 FAM32A FANCA FANCD2 FANCE FANCI FBL FBXO42 FBXO5 FBXW9 FEN1 FIRRM FKBP7 FN1 FOXD1 FOXM1 FRMD8 FSBP FSCN1 GAS1 GAS2L3 GATAD2A GBE1 GEMIN4 GGH GINS1 GINS2 GINS4 GJC1 GLA GMPS GNAI3 GNG5 GNL2 GPATCH1 GPN2 GPX7 GRAMD1A GRIK3 GRWD1 GTSE1 H2AC8 H2AX H2AZ1 H2BC11 H2BC12 HASPIN HAUS1 HAUS5 HAUS8 HDAC2 HDAC3 HDGF HECTD3 HELLS HJURP HMG20B HMGB2 HMGN2 HMMR HNRNPAB HNRNPH1 HOXC4 HOXD3 HOXD4 HOXD8 HOXD9 HP1BP3 HSPG2 IGF2BP3 IKBIP ILF2 INCENP IPO4 IQGAP3 IRX5 ISG20L2 ISL2 ITGB1 ITGB3BP ITPKC JAG1 KDELR1 KDELR2 KDM1A KDM4A KIF11 KIF14 KIF15 KIF18A KIF18B KIF20A KIF23 KIF24 KIF2C KIF4A KIFC1 KNTC1 KPNA2 LAMB1 LAMC1 LDLRAD3 LIG1 LMAN2 LMNB1 LMNB2 LOXL2 LRIF1 LRR1 LRRC41 LRRC42 LRRC59 LSM12 LSM4 LYG1 LYPLA2 MAD2L1 MAD2L2 MAGOH MAP2K3 MAP3K4 MASTL MCAM MCM10 MCM2 MCM3 MCM5 MCM6 MEAF6 MED30 MELK MEX3A MEX3D MFNG MGME1 MIS18A MKI67 MLLT10 MMS22L MND1 MNS1 MRPL37 MRTO4 MSH6 MTA2 MTBP MUL1 MUTYH MYBL2 NASP NCAPD2 NCAPD3 NCAPG NCAPH NDC80 NEIL3 NEK2 NETO2 NIP7 NKAIN1 NOC2L NOL11 NOP14 NPM1 NR2C2AP NRAS NRBP1 NRM NSMCE2 NT5DC2 NUDT5 NUF2 NUP188 NUP205 NUP62 NUP85 NUP88 NUP93 NUSAP1 NXT1 ODC1 ODF2 OIP5 ORC6 P4HB PABPC4 PARPBP PARS2 PAXIP1 PBK PCLAF PDIA4 PDIA5 PDS5A PFN1 PGAP6 PGD PHACTR4 PHF13 PHTF1 PIMREG PKMYT1 PLCG1 PLEKHG2 PLEKHO1 PLK1 PLOD1 PLVAP PLXNA3 PMM2 PNRC2 POC1A POGLUT2 POLA2 POLD1 POLE POLQ POLR2D POLR3C PPIH PPM1G PPP1R14B PPP1R18 PPP4C PRC1 PRIM2 PRMT6 PROSER3 PRPF38B PRR11 PSMB2 PSMD3 PSMD8 PTBP1 PTGFRN PTGIR PTMS PTP4A3 PTTG1 PUS7 PUSL1 RACGAP1 RAD18 RAD51 RAD51AP1 RAD54B RAD54L RALY RAN RARS1 RBBP4 RBBP8 RBL1 RCC1 RCC2 RECQL4 REEP4 RFC4 RFWD3 RMI2 RNASEH2A RNF122 RNF26 RNPEP RPA1 RPAP2 RPF1 RPIA RPN1 RPN2 RPS2 RRM1 RRM2 RRP1B RTKN2 RUMY1 RUMY2 SACK1D SALL3 SASS6 SBNO2 SCLT1 SDF4 SEC61A1 SEMA3F SERBP1 SERPINH1 SF3A3 SFPQ SH3PXD2B SHCBP1 SHKBP1 SIAH2 SIPA1L3 SKA1 SKA3 SKP2 SLAIN2 SLC20A1 SLC25A39 SLC30A7 SLC39A7 SLC4A2 SMARCE1 SMC4 SMS SNAPC2 SNRNP40 SNRPA SNRPB SNRPC SNX4 SOX11 SPAG5 SPC24 SPC25 SPDL1 SPINDOC SRM SRSF10 SRSF4 SRSF9 STC1 STK38 STK40 SYDE1 TACC3 TAF11 TAF12 TCF19 TCF3 TEDC2 TFPI TGIF1 THRAP3 TIA1 TICRR TIMCC TIMELESS TIMM29 TIMM44 TK1 TMEM11 TMEM201 TMEM39B TMEM45A TMPO TMSB15A TOE1 TONSL TOP2A TOP3A TOPBP1 TPM4 TPX2 TRA2B TRAF2 TRAF7 TRAIP TRAM2 TRIM27 TRIP13 TROAP TSR1 TSSK3 TTC4 TTF2 TTI1 TTK TUBA1A TUBA1B TUBB TUBB6 TUBG1 TULP3 TWIST1 TXLNA TXNDC12 TXNDC5 TYMS UBA2 UBALD2 UBE2C UBE2I UBE2J2 UBE2S UBE2T UBFD1 URB2 USP1 USP28 UTP11 VASP VKORC1 VRK1 WDR3 WDR54 WDR62 WDR76 WDR77 WEE1 WIZ WRAP53 WRAP73 XPO5 XRCC2 XRCC5 XRN2 YBX1 YBX3 YRDC ZBTB12 ZDHHC18 ZIK1 ZMYM1 ZMYND19 ZNF146 ZNF232 ZNF367 ZNF436 ZNF492 ZNF530 ZNF560 ZNF599 ZNF726 ZNF75A ZNF850 ZNF90 ZPR1 ZSCAN16 ZW10 ZWILCH ZWINT
Column: aging-10-101521-s002.xlsx-CGGA_TCGA-Table_S2_Genes_that_were_strongly_correlated_with_ES_in_two_datasets
Caption: of 637 and 344 genes in CGGA and TCGA dataset met the criteria, respectively (**Table S2**)

Genes (339): ABCB7 ACTL6A ACTR3 AGO3 AIRIM AK2 ALG6 ASPM BCL10 BLOC1S5 BRCA1 BTF3L4 BUB1 C1orf226 C5orf34 CALU CAP1 CAPZA1 CBX2 CCDC138 CCDC15 CCDC18 CCNB1 CCNB2 CDC20 CDC42 CDCA2 CDCA8 CDH11 CDK2 CDKAL1 CENPA CENPF CENPL CEP135 CEP55 CEPT1 CHEK2 CHIC2 CLIC4 CLP1 CMTM6 CNN3 CNOT1 CREB1 CRLF3 CSDE1 CSE1L CTPS1 CTTNBP2NL CYB5R5 DCAF13 DCLRE1B DDIAS DDOST DDX20 DDX50 DEK DEPDC1 DESI2 DHDDS DHX15 DISP1 DLGAP5 DNTTIP2 DOCK11 DPH5 DR1 DRAXIN E2F2 ELOA EMC1 EML4 EN1 EPB41 ERI1 EVX2 EXO5 EXOSC10 EYA3 FAAP24 FAF1 FBXO42 FIRRM FKBP7 FLNA FNDC3B FOXD1 FPGT GABPB1 GALNT1 GAS2L3 GBE1 GDAP2 GINS4 GNAI3 GNG12 GNG5 GNL2 GNL3L GPX7 GTF2B H2AC11 H2BC11 H2BC12 H3C10 H4C14 HAND2 HDGF HMGN2 HMGN4 HNRNPR HOXA10 HOXA11 HOXA13 HOXA3 HOXA4 HOXA5 HOXA6 HOXA7 HOXC4 HOXC5 HOXD10 HOXD11 HOXD13 HOXD3 HOXD4 HOXD8 HOXD9 HP1BP3 HS2ST1 HSPA14 IFI16 IFT52 IFT56 IGSF5 INTS9 IQGAP2 IRX5 ISL2 ITGB1 ITGB3BP KDM1A KDM4A KHDRBS1 KIF14 KIF18A KIF2C KIF4A LMNB2 LOXL2 LRIF1 LRIG2 LRR1 LRRC41 LRRC42 LSM14A LZIC MAP3K1 MCM8 MED17 MFNG MGME1 MICB MIER1 MOB1A MSH6 MTFR1 MYCBP NADK NCAPD2 NCAPG2 NCBP1 NDC1 NEDD1 NEMP1 NFATC3 NFYC NIP7 NOC3L NOL10 NOL11 NR5A2 NRAS NRDC NSUN4 NUF2 NUP205 NUP62 NUP93 OR4N2 ORC1 OSR1 OSR2 PABPC4 PAFAH2 PARS2 PDIA5 PDIK1L PDS5A PGD PHACTR4 PHC2 PHEX PI4K2B PIK3R3 PKN2 PLAGL2 PLEKHA2 PLOD1 PNRC2 POLD3 POLE3 POLR2D POLR3C PPP1R8 PRIM2 PRMT6 PRPF38A PRR11 PSMB2 PSMD11 PTAR1 RAD18 RAD51AP1 RAD54B RAD54L RBBP4 RBBP8 RBM12 RBM15 RCC2 RECQL RFWD3 RIT1 RLF RPA1 RPAP2 RPF1 RPN2 RPRD1B RRAGC RRP1B S100PBP SASS6 SCP2 SEC22B SELENON SERBP1 SERPINB8 SF3A3 SFMBT1 SGO1 SGO2 SH3GLB1 SIKE1 SIPA1L3 SIX1 SLAIN2 SLC30A7 SLC39A1 SLC5A3 SMARCE1 SMC4 SMC5 SNIP1 SNRNP40 SNX4 SOAT1 SRBD1 SRP72 SRSF10 ST7L STIL STK38 STK40 STT3A SUV39H2 SZRD1 TAF12 TANC1 TCEANC2 TFDP2 TGIF1 THAP12 THRAP3 TICRR TMED5 TMEM69 TMX1 TRAM2 TTC4 TTF2 TUT4 TXLNA TXNDC12 UGDH URI1 USP1 UTP11 VANGL1 VIM WARS2 WDHD1 WDR3 WDR77 WEE1 WNT5A XRN2 YBX1 YME1L1 YRDC YTHDF2 ZIK1 ZMPSTE24 ZMYM1 ZMYM4 ZNF146 ZNF260 ZNF28 ZNF383 ZNF420 ZNF436 ZNF45 ZNF468 ZNF507 ZNF527 ZNF560 ZNF566 ZNF567 ZNF568 ZNF569 ZNF644 ZNF790 ZNF792 ZNF845 ZSCAN20 ZW10 ZZZ3
Column: aging-10-101521-s002.xlsx-CGGA_TCGA-Unnamed_5
Caption: of 637 and 344 genes in CGGA and TCGA dataset met the criteria, respectively (**Table S2**)

Genes (143): ACTL6A AIRIM ASPM BCL10 C5orf34 CAPZA1 CBX2 CCDC138 CCDC15 CCDC18 CCNB1 CCNB2 CDC20 CDCA2 CDCA8 CDH11 CDK2 CENPA CENPF CEP55 CTTNBP2NL CYB5R5 DCLRE1B DDIAS DDOST DDX20 DEK DEPDC1 DHX15 DLGAP5 DNTTIP2 E2F2 ELOA EN1 EPB41 EXOSC10 FAAP24 FAF1 FBXO42 FIRRM FKBP7 FOXD1 GAS2L3 GBE1 GINS4 GNAI3 GNG5 GNL2 GPX7 H2BC11 H2BC12 HDGF HMGN2 HOXC4 HOXD3 HOXD4 HOXD8 HOXD9 HP1BP3 IRX5 ISL2 ITGB1 ITGB3BP KDM1A KDM4A KIF14 KIF18A KIF2C KIF4A LMNB2 LOXL2 LRRC41 LRRC42 MFNG MSH6 NCAPD2 NIP7 NOL11 NRAS NUF2 NUP205 NUP62 PABPC4 PARS2 PDIA5 PDS5A PGD PHACTR4 PLOD1 PNRC2 POLR2D POLR3C PRIM2 PRMT6 PRR11 PSMB2 RAD18 RAD51AP1 RAD54B RAD54L RBBP4 RBBP8 RCC2 RFWD3 RPA1 RPAP2 RPF1 RPN2 RRP1B SASS6 SERBP1 SF3A3 SIPA1L3 SLAIN2 SLC30A7 SMARCE1 SMC4 SNRNP40 SNX4 STK38 STK40 TAF12 TGIF1 THRAP3 TRAM2 TTC4 TTF2 TXLNA TXNDC12 USP1 UTP11 WDR3 WDR77 WEE1 XRN2 YBX1 YRDC ZIK1 ZMYM1 ZNF146 ZNF436 ZNF560 ZW10
Column: aging-10-101521-s002.xlsx-overlap_genes-NUP93
Caption: of 637 and 344 genes in CGGA and TCGA dataset met the criteria, respectively (**Table S2**)

Genes (519): ABCC1 ABITRAM ACTL6A ACTMAP ACTN1 ACTN4 ADAMTS7 ADPRS AGBL5 AGRN AJUBA AKNAD1 ALYREF ANXA1 APOL4 ARHGEF39 ARPC5 ASF1B ASPM ATAD2 ATF5 AUNIP B4GALT5 BCL10 BIN3 BIRC5 BRIP1 C11orf24 C1orf174 C1orf53 C5orf34 CA3 CALR CAPN15 CAPN5 CAPZA1 CARM1 CASP2 CASP6 CBX2 CCDC137 CCDC138 CCDC15 CCDC18 CCNA2 CCNB1 CCNB2 CD276 CD93 CDC123 CDC20 CDC25B CDC34 CDC6 CDCA2 CDCA3 CDCA7 CDCA8 CDH11 CDK2 CDKN3 CEBPG CENPA CENPF CENPH CEP135 CEP55 CEP89 CHCHD3 CHEK1 CHIC2 CHPF2 CKS1B CLEC18B CLIC4 CLPP CLSPN CNOT11 CNTRL COL4A1 COL4A2 COL6A2 COLGALT1 CROCC CSNK1G2 CTDSP2 CTPS1 CTTNBP2NL CYP27B1 DAP DAPK3 DBF4 DCAF13 DCAF15 DCBLD2 DCLRE1B DCP1B DDIAS DDOST DDX20 DDX50 DESI2 DHX15 DLGAP5 DNAJC2 DNAJC8 DNAJC9 DNTTIP1 DNTTIP2 DONSON DPAGT1 DPH2 DPP9 DR1 DRAXIN DSN1 DUSP10 DUSP14 DYNC2I2 E2F2 E2F4 EBF2 ECE1 EFNB1 EHMT1 EIF3I EIF4A3 EIF4E2 ELAVL1 ELOA EMD EME1 EMILIN1 EN2 ERP44 ESPL1 ETV6 EVA1B EXO1 EXO5 EXOC3L2 EXOSC10 EXOSC3 EXT1 EZH2 FAAP24 FADD FAF1 FAM114A1 FBL FBXL12 FBXW9 FIRRM FKBP7 FLNA FOXD1 FOXD3 FRMD8 FSCN1 FSTL1 GAS1 GAS2L3 GBE1 GDAP2 GGH GINS1 GINS4 GJA3 GLA GNAI3 GNG5 GNL2 GNPAT GOLGA2 GPATCH1 GPR137 GPX7 GRAMD1A GTF2IRD1 GTPBP4 H2AC11 H2AC8 H2AX H2BC11 H2BC12 HAND2 HAUS5 HDGF HECTD3 HMG20B HMGN2 HMGN4 HNRNPA2B1 HNRNPAB HOXA10 HOXA11 HOXA5 HOXA7 HOXC4 HOXD10 HOXD3 HOXD4 HOXD8 HOXD9 HP1BP3 HS2ST1 HSPBAP1 HSPG2 ICMT IFT25 IFT52 IGF2BP3 IGFBP2 IL10RB IQGAP1 IQGAP2 IRX5 ISYNA1 ITGB3BP ITPKC JAG1 KANSL1L KDELR2 KDM1A KDM4A KIAA2013 KIF14 KIF15 KIF18A KIF20A KIF2C KIF4A KIFC1 KNTC1 KPNA2 LAMC1 LAMTOR5 LIG1 LIG3 LIMD2 LMNB1 LMNB2 LOX LOXL2 LRR1 LRRC41 LRRC42 LRRK2 LRWD1 LSM12 LSM2 LSM4 LSM7 LYG1 LYPLA2 MAD2L1 MAD2L2 MAGOH MAPK3 MCM10 MCM2 MCM3 MEAF6 METTL22 MEX3D MFNG MGME1 MIS18BP1 MLLT10 MMP14 MMS22L MNS1 MRGBP MRPL37 MRPS15 MRTO4 MTA2 MTBP MTMR11 MYBL2 MYDGF NASP NBPF1 NCAPD2 NCAPG NDC80 NEIL3 NETO2 NFIL3 NIP7 NKX3-2 NOC2L NRAS NRBP1 NRDC NRM NSMCE2 NUDT5 NUF2 NUP188 NUP205 NUP37 NUP85 NUP93 NXT1 OIP5 OLFML2B OR4N2 ORMDL2 OST4 P4HB PABIR3 PAPOLA PARS2 PCOLCE PDAP1 PDCD5 PDCL3 PDIA4 PDIA5 PDLIM7 PDS5A PFN1 PGAP6 PGD PHF13 PHTF1 PKMYT1 PLAGL2 PLAT PLEKHG2 PLEKHO1 PLK1 PLOD1 PLXNA3 PMM2 PNRC2 POLA2 POLQ POLR3C POP4 PPIH PPP1CA PPP1R14B PPP4C PRC1 PRIM2 PRMT6 PROSER3 PRR11 PRSS23 PRUNE1 PSMA7 PSMB2 PSMC3IP PSMD8 PSMD9 PTBP1 PTGIR PTMS PUS7 PUSL1 PYGO2 RAD51AP1 RARS1 RBBP4 RBBP8 RBL1 RBM42 RCC1 REEP4 REXO2 RHOC RNASEH2A RNF122 RNPEP ROMO1 RPA1 RPF1 RPIA RPN1 RPN2 RPS2 RTKN2 SACK1D SALL3 SASS6 SCLT1 SDF4 SEC22B SEC61A1 SEC61B SERBP1 SERPINH1 SF3A3 SF3B3 SFPQ SHCBP1 SHKBP1 SIKE1 SIPA1L3 SIX1 SLAIN2 SLC25A39 SLC30A7 SLC4A2 SMARCE1 SMC4 SMC5 SMS SNAPC2 SNAPIN SNF8 SNIP1 SNRNP40 SNRPA SNRPA1 SNRPB SNRPC SNRPG SNTB2 SNX4 SPC24 SRM SRSF10 SRSF4 SRSF9 SSRP1 STK38 SUSD1 SYDE1 TACC3 TAF12 TARDBP TBC1D31 TBL2 TCF3 TEAD4 TFPI TGIF1 THRAP3 TIA1 TICRR TIMCC TIMM29 TIMP1 TMEM11 TMEM201 TMEM248 TMEM39B TMPO TMSB10 TNFRSF11B TNFRSF12A TOE1 TOP2A TP53I13 TPM4 TPX2 TRAF2 TRAF7 TRAIP TRAM2 TRIM27 TROAP TTC4 TTF2 TTI1 TTK TUBB TUBB4B TUBB6 TUBG1 TULP3 TUT4 TXLNA TXNDC12 UAP1 UBE2C UBE2I UBE2J2 UBE2S USP1 UTP11 VAT1 VIM VKORC1 VRK1 WDR3 WDR54 WDR62 WDR76 WDR77 WDR83OS WEE1 WIZ WRAP73 XRN2 YBX1 YBX3 YRDC ZBTB12 ZBTB17 ZDHHC18 ZMPSTE24 ZMYM1 ZNF367 ZNF436 ZNF439 ZNF560 ZNF593 ZNF598 ZNF599 ZNF69 ZNF90 ZNG1B ZPR1 ZSCAN16 ZW10
Column: aging-10-101521-s001.xlsx-Sheet1-Table_S1_Genes_with_high_prognostic_value_in_two_datasets
Caption: of 535 genes in CGGA dataset and 34 genes in TCGA dataset were selected (**Table S1**)

Genes (32): BRCA1 CDC25A CENPO CEP128 DRAXIN ERBB3 FBXO4 H1-2 H2BC11 H2BC13 H2BC17 H3C10 H3C12 HOXD10 HOXD3 HOXD4 IRX5 MAP3K1 ONECUT2 PIK3R3 PLEKHA2 POLA1 PRR11 RAD18 RAD54B RNF115 SAP130 SKP2 SMC1A STIL WEE1 ZNF273
Column: aging-10-101521-s001.xlsx-Sheet1-Unnamed_4
Caption: of 535 genes in CGGA dataset and 34 genes in TCGA dataset were selected (**Table S1**)

Paper: PMC6128431
